Paper: PMC10252697
Source: Rummagene, which extracts columns of genes from supplementary tables. Genes are given as human symbols even where the study used another organism, and not in the table's order.

Column: cells-12-01486.pdf-1-Gene
Genes (17): GBA1, TAF1, PINK1, SYNJ1, VPS35, ATP13A2, SNCA, GLUD2, PARK7, MAPT, PRKN, DNAJC6, RAB39B, PLA2G6, FBXO7, LRRK2, FMR1
